Paper: PMC9477743
Gene lists read by software from the paper's tables and supplementary files (Rummagene). Names were converted to human gene symbols, whatever the organism studied; row order is not kept.

Column: 41590_2022_1290_MOESM12_ESM.xlsx-5g-Unnamed_1
Genes (8): C4A C2 C3 C12orf57 C5 C9 C6 C7

Column: 41590_2022_1290_MOESM12_ESM.xlsx-5g-Unnamed_11
Genes (10): C6 C12orf57 C3 C2 C9 C7 C4A C5 SUPT20H PLAC8

Column: 41590_2022_1290_MOESM8_ESM.xlsx-1d-KLF4
Genes (5): NES HES1 MYC SOX2 NANOG
